Paper: PMC7993632
Gene lists read by software from the paper's tables and supplementary files (Rummagene). Names were converted to human gene symbols, whatever the organism studied; row order is not kept.

Column: nihms-1673924.nxml--Closest_human_ortholog_via_DIOPT_v8_0
Caption: lines identified as potential factors involved in regulating TPIsugarkill degradation (Fig. 1C and Supplemental **Table 1**)  Genes identified as potential regulators of TPI degradationHspb1MGC12972DNAJC2APC subunit 10UBE2Q1UBE2BTOMM22DNAAF4HSP90-A2ERP29CPB1HUWE1GTPBP6PSMA7ACTR3USP45 and USP16Sec61GCRYAACDC34CUL3UBE2WDNAJC15ACO1DNAJB11ASAF1A
Genes (18): ACO1, ACTR3, CDC34, CPB1, CRYAA, CUL3, DNAAF4, DNAJB11, DNAJC15, DNAJC2, ERP29, GTPBP6, HUWE1, PSMA7, TOMM22, UBE2B, UBE2Q1, UBE2W
